Paper: PMC12815728
Source: Rummagene, which extracts columns of genes from supplementary tables. Genes are given as human symbols even where the study used another organism, and not in the table's order.

Column: Data_Sheet_1.DOCX-4-Gene
Genes (13): CALM3 CCT7 CYLD DKC1 HSF1 MYO7A NOP56 PXDN RPL37 RPS12 RPS27A TRAF3 VDAC2
